Paper: PMC11295325
Gene lists read by software from the paper's tables and supplementary files (Rummagene). Names were converted to human gene symbols, whatever the organism studied; row order is not kept.

Column: 12864_2024_10626_MOESM1_ESM.xlsx-Table_S1-Unnamed_1
Genes (157): SEC14L5, DIRAS2, SLC5A2, PCP4, MMRN1, CPZ, FSHB, CLEC3B, MSLN, ST6GALNAC5, GREB1L, CSGALNACT1, FGFR3, CCSER1, CASR, ALDH1A3, CES4A, C1QTNF6, RTL9, COL27A1, TIPARP, EGR1, RLBP1, ZNF215, CKS2, CSHL1, WFIKKN1, LMOD1, CALCB, ACTA2, ADAMTSL3, GHRHR, C2CD4B, KLF11, DRD2, C1orf87, BEAN1, ALOX12, GRPR, DUSP26, TRIM9, MINAR2, SLC13A1, C1QTNF7, ANGPTL2, STRA6, PLCH2, IQGAP3, CSMD2, CACNA1E, TRHDE, DIO3, CDC42EP4, CPT1B, PARVB, ETV1, B3GAT1, SHISAL2B, ABHD6, ADGRG2, TTC9B, ENO3, FAM20A, SOST, AURKB, KLC3, CDH23, MYH4, OMG, GNA15, MTUS2, CEBPD, GADD45B, FAM217A, TSPAN10, LRRC26, RASD1, NPR3, IGF1, GPX3, MSC, CX3CR1, MYH6, SEZ6, CAMK1D, LAMP3, TRPC6, HAPLN1, CIBAR2, RGS1, TMEM190, TOX2, KLHL1, RIMS1, ZNF300, HIF3A, LPL, ARC, ATF3, GRM7, GPR139, JUNB, SLC9A4, NKX2-2, PLXNB3, CREM, ARRDC2, BMPER, GPC5, MAFF, CACNA1I, CD79B, SERPINI2, DAPL1, PDK4, DRP2, PRKCB, FRMPD4, GDPD2, KCNMB2, FAM107B, CIT, TMEM205, MMP11, ABCA10, GRIA3, PADI1, ISLR2, LY6D, CRB2, B3GALT2, ZNF750, SPON1, FOSB, TXNIP, PLPPR1, OSBPL3, ZGRF1, PAPPA2, SEMA6C, RRAD, CLEC2L, PRL, MPV17L, KLF4, RNF39, ATP2B2, STK32B, PRRT4, NRTN, CHL1, ASIC4, FST, VCAN, PCDH15, ENTPD3, TIMD4

Column: 12864_2024_10626_MOESM1_ESM.xlsx-Table_S2-Unnamed_1
Genes (273): CAVIN2, ABLIM1, GLUL, AP3B2, VGF, POLR2G, CTSF, SAR1B, TINAGL1, SERPINI2, UBXN1, APLP1, ANGPT4, PDE12, AHCTF1, ALG8, ZNF22, AIFM2, TNC, ACTA2, HSBP1, DKKL1, PAPLN, BAG1, CPNE3, MAPK10, LGMN, NUP210, GALNT10, USP34, RAI14, AGRN, FSHB, FREM2, RASIP1, BLVRA, CWC27, CHGA, ZC3HAV1, PRELP, DYSF, SETD2, SERPINF2, SARS1, CSTF1, NEFL, POMGNT2, VWA2, APLP2, PUM1, B4GALNT3, CSRP2, METTL27, THBS1, EHD3, TMEM63C, SELENOF, SERPINA5, ANO6, INTS13, GPRIN2, ALDH1A2, LRRC1, UGDH, NT5E, REXO2, GNPNAT1, SUN2, MICAL3, PAK4, NXF1, DDAH2, CELSR2, ENDOD1, UTRN, GCSH, OLFML3, TPK1, BORCS5, GLRX, SQSTM1, SF3B6, NELFA, PRL, ECE1, HDDC2, PON1, RARRES2, PRCP, THOC2, ZMYND8, TSC22D1, ATP2C1, KIAA1671, FGF2, ANXA9, GSR, RTN4, IQSEC3, MRC2, ERN1, NPPC, LRRC14B, THY1, GOLM1, TIMP1, MYL1, PLBD2, CCDC25, LRBA, GNS, MRPL20, DNAJB12, TAGLN, TNR, NPTX2, CTSA, TMEM59, TAGLN3, ABHD6, SLC35G2, SPTBN2, PRKCA, NEFM, RASAL1, MAP2K1, EXOC6, LARS2, ARHGAP24, NUP160, FST, SEC61A1, CPT1B, RAB11FIP1, STX1A, MYOF, SCG5, DYNLRB2, CLIC6, HACL2, ENOPH1, TNS1, CRABP2, SNTB1, CHL1, PCDHGC3, TBC1D17, SPART, SPON1, GFRA1, YTHDF2, QPRT, SHROOM3, TPBG, DNASE2, NF1, DMD, DENR, SURF4, FREM1, RAB3B, SOD3, TESC, SMPD1, HPX, HSD17B6, GOLGA5, PTPRN, SLC2A4, LBR, SCO1, SEC14L2, MOXD1, TSLIG3A, PXYLP1, SPIN1, DSP, SFT2D3, PCBP3, AGK, YBX3, SELENOI, PTPRF, ARFGEF3, SEMA3E, GALE, OSBPL3, ARSA, NADK2, RNASET2, KIAA2013, BLOC1S1, LSM14B, F9, FKBP5, LHB, PKP2, IMPDH1, NAXD, CAMK1D, OPLAH, HSDL1, P2RX4, GALK1, MAN2B1, SCGN, SCAMP2, ALG10, CYP20A1, ARMC8, TJP2, POSTN, RAB11FIP4, SYTL4, TVP23B, NPTXR, GLB1, SPP2, LRPAP1, MOCS3, CNOT11, OAF, SNTB2, LRP1, PDK3, IDE, SCG2, NPC1, AGFG2, RBPMS, CST6, KIF3A, ACSS1, CRYAB, DAZAP1, VAT1L, BPNT2, SBSPON, FUCA1, ATP1B2, CAPSL, EPB41L1, ECHDC2, HIKESHI, KIAA1217, SCPEP1, GGH, SMARCA1, HMGN5, SLC3A2, IGSF1, GABARAPL1, KRT5, HDGFL3, PCOLCE2, SNX18, PLD3, GYS1, PPL, PABIR2, IGFBP7, SUN1, PIR, VCAN, STXBP3, LCAT, ENO3, SPG21, ZFTRAF1, DES, RABEP1, IQGAP2, ARRB2
